Paper: PMC5761287
Source: Rummagene, which extracts columns of genes from supplementary tables. Genes are given as human symbols even where the study used another organism, and not in the table's order.

Column: openhrt-2017-000716.nxml--Gene_symbol
Caption: Ontology (GO) terms, see table 5. Proteins and associated gene names are displayed in **table 6**  List of proteins and associated gene name abbreviationsADCY6AHNAKAJUBABAG3BCAT2BCKDHABCKDKBVESC6orf57CAMK2DCDC42BPBCDH2CFL2CMYA5COA5COBLCOL6A5COX1CPT2CSRP3DMDERBB2IPFDX1FHOD3FLIIFLNCGSTM2HNRNPDHRCJPH2KANK2KPNA4KRT10KRT14LCN2LDB3LIMCH1LRRFIP2MAPTMRPL12MYLK3MYO18AMYOM1MYOM2MYOZ2ND1NEBLNTMT1NUCKS1OBSCNOGDHOSBPPKP2PLCL1PLNPPM1KPPP3CCPRKAR2APRKCDBPPSIP1RBM20RSF1RYR2SCN7ASDHDSDHAF1SEMA3CSGTASHANK1SNTA1SNTB2SORBS1SPEGSRLSTRNSTX4SVILSYNPO2LTIMM22TMEM65TNNI3TPM1TSFMTUBA4ATUBB4ATWF2XIRP1ZBTB7A
Genes (88): PKP2, ZBTB7A, HRC, AHNAK, SPEG, AJUBA, ADCY6, TIMM22, JPH2, LIMCH1, MYOZ2, STX4, CAVIN3, SDHD, SYNPO2L, SDHAF4, BCKDHA, RBM20, CAMK2D, CMYA5, CPT2, MYOM1, BCKDK, TUBB4A, SVIL, SEMA3C, OGDH, SNTA1, LCN2, ERBIN, MYOM2, PPM1K, PLCL1, CFL2, MYO18A, FLNC, OSBP, BCAT2, XIRP1, GSTM2, COA5, COBL, TSFM, KRT14, SORBS1, MT-CO1, MAPT, TWF2, LDB3, TNNI3, SGTA, SCN7A, MRPL12, TMEM65, COL6A5, RYR2, CDC42BPB, BAG3, RSF1, LRRFIP2, STRN, MT-ND1, FDX1, FLII, NTMT1, KANK2, NUCKS1, CDH2, FHOD3, SHANK1, TUBA4A, PPP3CC, MYLK3, SRL, PRKAR2A, HNRNPD, SDHAF1, OBSCN, KPNA4, TPM1, POPDC1, KRT10, DMD, SNTB2, NEBL, PSIP1, CSRP3, PLN
